Source: Rummagene, which extracts columns of genes from supplementary tables. Genes are given as human symbols even where the study used another organism, and not in the table's order.

Genes (735): AARS1, AATF, ABCB4, ABCC8, ABHD5, ACLY, ACOT8, ACOX1, ACSBG1, ACTC1, ACTG1, ACVR1, ACVRL1, ADCY3, ADIPOR1, ADIPOR2, ADM2, ADNP, ADORA2A, AFAP1L2, AHRR, AIFM1, AIP, AKAP6, AKR1C3, AKT2, AKT3, AKTIP, ALDH1A1, ALDH3A1, ANGPT2, ANTXR2, APBB1, APEX1, APH1A, APH1B, APLN, APLNR, APLP2, APOA4, APOC2, APPL1, AR, ARCN1, ARFIP1, ARHGAP1, ARHGAP35, ARHGDIA, ARNT, ARRDC3, ASXL1, ASXL2, ATF7, ATG7, ATP2A1, ATP2A2, B4GALNT1, BACH1, BAG5, BANK1, BARX2, BCAS2, BCKDK, BCL2L12, BHMT, BLVRA, BMAL1, BMP6, BNIP3, BOP1, BRAT1, BRCA2, BRD4, BRSK2, BSCL2, BTNL2, BUB3, C2CD5, CAB39L, CABIN1, CABP1, CALR, CAMK2B, CAMK2G, CAMK4, CAND1, CAP1, CASQ2, CAST, CAV1, CBLB, CCN1, CCN2, CCN4, CCNA1, CCNC, CCNG1, CCNT1, CD2AP, CD300LF, CD38, CDC14A, CDC14B, CDC25B, CDC42BPA, CDC7, CDH13, CDH2, CDK11B, CDK5R1, CDK9, CDT1, CGA, CHCHD4, CHCHD5, CHEK1, CHEK2, CHGA, CIP2A, CLIC2, CLOCK, CLPP, CLUH, CNKSR1, COL6A1, COMMD1, COPA, COPS2, COX4I1, CPT1B, CREBZF, CRTC2, CRY1, CRY2, CSNK2A2, CTDSP1, CUL4B, CXXC5, CYBA, DAPK2, DCAF13, DCN, DDIAS, DDX5, DDX53, DENND3, DGAT1, DGKD, DHCR24, DIAPH1, DLX4, DMD, DMTF1, DNAJC3, DNMT3A, DNMT3B, DRD1, DST, DUOX2, DUSP6, DUT, DYRK2, E2F3, E4F1, EAF1, EAF2, EBF1, ECD, EDNRB, EEF1E1, EFEMP1, EHD2, EHHADH, EID2, EIF2A, EIF2AK3, EIF3F, ELF2, ELL, ELOVL5, EMP2, ENPP1, ENTPD5, EPAS1, EPC1, EPHX2, ERBB4, ERBIN, ERG, ERVW-1, ESRRA, ESRRG, ETHE1, ETV5, FAAH, FABP1, FAM120A, FAM20B, FANCD2, FBH1, FBXL14, FBXO32, FBXW7, FFAR2, FFAR4, FGF21, FHIT, FKBP1A, FKBP1B, FKBP4, FLCN, FLI1, FMN2, FNDC5, FOLH1, FOXO1, FOXO3, FOXO4, FRK, FRS2, FUS, FZD9, G6PC3, GABPB1, GALR2, GAPVD1, GCG, GCK, GCKR, GCLM, GCSAM, GDF11, GDF7, GFAP, GFPT1, GIP, GIT1, GLI2, GLIPR1, GLIS2, GLUL, GNA11, GNA12, GNL1, GNL2, GNRH1, GPAT3, GPER1, GPR39, GPS2, GPSM1, GRB10, GRIN2C, GSK3B, GTF2I, GTSE1, GUCA1A, GUCA1B, H2AX, HAND1, HAND2, HBEGF, HDAC1, HDAC4, HDAC5, HDAC8, HERC2, HEY1, HGS, HHEX, HHIP, HIF1A, HILPDA, HIPK1, HK1, HK2, HMGA2, HNRNPC, HOXA2, HOXB13, HOXC8, HPGD, HRAS, HSD17B10, HYOU1, ICAM2, IFITM1, IFNB1, IGF1R, IKBKE, ING1, INPP5K, INS, INSR, IP6K2, IPMK, IQUB, IREB2, IRF2BP2, ITM2B, JAG1, JDP2, KDM5A, KDM5B, KDM8, KIF4A, KLF11, KLF15, KLF17, KLF3, KLF5, KLHL20, KNDC1, KPNA2, KRAS, KRIT1, KSR1, LAMA2, LATS2, LDB1, LDHB, LDLR, LEP, LETM1, LETMD1, LIG4, LIMS1, LIN28A, LMNB1, LMO2, LMX1A, LPIN1, LRPAP1, LRRC4, LRRC8C, LRSAM1, LSP1, MAGEA11, MAGI2, MAP2, MAP2K1, MAP3K5, MAP4K4, MAPK10, MAPK12, MAPK9, MAPKAP1, MASTL, MCRS1, MCU, MDC1, MDM4, MECOM, MED14, MEF2C, MELK, MEX3A, MID1, MLH1, MLIP, MLYCD, MRTFA, MSH2, MSH6, MTBP, MTG1, MTM1, MTOR, MUS81, MVK, MXD1, MYCN, MYH1, MYH11, MYLIP, MYOCD, MYOD1, MYOG, MZB1, NAE1, NAT8, NCK2, NCOA1, NCOA4, NCOR1, NCOR2, NDFIP1, NDFIP2, NDRG1, NEK1, NEK2, NEK4, NF1, NFYA, NGF, NINJ1, NKX2-3, NKX3-1, NOC2L, NODAL, NOX3, NPC1, NR1D1, NR1D2, NR1H3, NR2E1, NR2F2, NR3C2, NR4A1, NR4A3, NR5A2, NRAS, NRF1, NSA2, NTN4, NTRK1, NUAK1, NUBPL, NUMB, NUPR1, OGA, OGT, OMA1, OPRK1, OTUD3, PA2G4, PACS1, PAK6, PANX3, PARP16, PAX6, PCBP4, PDE3A, PDE5A, PDGFRA, PDPN, PDYN, PDZD2, PEBP4, PER1, PER2, PER3, PFDN5, PFKFB2, PGF, PGR, PIAS2, PIK3C2A, PIK3CD, PIK3R1, PIM1, PINK1, PITX2, PJA2, PKM, PLA2G6, PLA2R1, PLCG1, PLCL1, PLIN5, PLN, PNPLA2, POLG, POLH, POLR3G, POR, PPARA, PPARD, PPARG, PPARGC1A, PPARGC1B, PPM1D, PPP1CA, PPP1CC, PPP1R13B, PPP1R1A, PPP2R5D, PPP3CB, PPP5C, PRDM16, PREX2, PRKAA1, PRKACA, PRKAR2B, PRKCB, PRKCZ, PRKG2, PRKN, PRL, PRLHR, PRMT1, PROM1, PROX1, PRPF6, PSEN1, PSEN2, PSIP1, PSMC3, PTCD1, PTCH1, PTEN, PTGES3, PTHLH, PTK2, PTP4A1, PTPMT1, PTTG1, PVR, PYHIN1, QRFP, RAB5A, RAB7B, RABL6, RAC3, RAD17, RAD23A, RAD54L2, RALA, RALB, RALGAPB, RALGPS1, RAPGEF3, RAPGEF4, RARRES2, RASA3, RASSF5, RB1, RBM3, RBP1, RCE1, RCHY1, RCVRN, REL, RETN, REV3L, RFFL, RGMA, RGS12, RGS2, RICTOR, RING1, RIPK2, RIT1, RNASEH2B, RND1, RNF123, RNF20, RNF4, RPL22, RPL23, RPL23A, RPL5, RPL7A, RPS14, RPS25, RPS27, RPS27L, RPS6KA1, RPS6KB1, RRAD, RTN3, RTN4, RXFP2, RXRG, RYR1, RYR2, S100B, S100P, SAT1, SDC3, SEMA3B, SENP2, SERPIND1, SERTAD2, SGK1, SH3TC2, SHBG, SHH, SIAH2, SIK3, SIRT2, SIRT3, SIRT5, SIRT7, SIT1, SKIL, SKP2, SLC27A2, SLC28A2, SLC29A1, SLC2A2, SLC30A7, SLC37A4, SLC5A5, SLC6A19, SLC7A5, SLC9A6, SLCO1B3, SLIRP, SMAD1, SMAD4, SMARCA1, SMARCA4, SMARCC1, SMARCD1, SMARCE1, SMG1, SMTNL1, SMYD1, SNX5, SOST, SP100, SPAG9, SPHK2, SPN, SPRR2B, SPRR3, SPRY2, SRA1, SREBF1, SRF, SRMS, SRP54, SRPK1, SRPK2, SRSF1, SRSF2, SSRP1, ST8SIA1, STK11, STK17A, STK4, STMN1, STRADA, STUB1, SUB1, SUCNR1, SUFU, SUN1, SUN2, SUSD3, SUV39H1, SVIL, SYVN1, TACC3, TAF1, TAF11, TAF12, TAF13, TAF9, TBC1D7, TCL1A, TERF1, TERF2, TFAM, TFE3, TFEB, TFRC, TGFB2, THG1L, THRAP3, TMOD1, TNFRSF12A, TNKS, TNKS2, TNRC6A, TOM1L1, TOPBP1, TOPORS, TP53, TP53RK, TP73, TPM3, TPPP2, TRA2B, TRAF6, TRAP1, TRDN, TRIM29, TRIM39, TSC1, TSC22D1, TSG101, TSPYL2, TTC5, TTK, TWIST1, TXN, TXNIP, U2AF2, UBA1, UBA2, UBA3, UBA6, UBE2D2, UBE2D3, UBE2I, UBE2L3, UBE3A, UBE4B, UCHL1, UCHL3, UCP1, UFD1, UGCG, UPF2, USE1, USO1, USP11, USP19, USP49, USP5, USP7, UTS2, VEGFA, VEGFB, VIPR2, VNN1, VPS26A, VPS35, WEE1, WNT10B, WNT16, WWTR1, XAF1, YEATS4, YWHAB, YWHAG, ZBTB48, ZBTB7B, ZC3H10, ZFYVE9, ZNF346, ZNF451, ZNF668
Column: mmc4.xlsx-3H_IPA_Causal_Networks-Supplemental_Table_3H_WT_Ex_vs_Wt_Con_-_IPA_Causal_Networks

Genes (317): ABCD3, ABHD12, ABHD14B, ABI2, ACAA2, ACAD11, ACADL, ACADM, ACADVL, ACBD3, ACCS, ACKR2, ACOT13, ACSL1, ACSS1, ACTN4, ADAM10, ADAMTSL5, ADCK1, ADGRG1, AGPAT2, AIFM1, AKAP1, ALAS1, ALDH2, AMDHD2, ANK2, APP, ARF6, ARHGAP24, ATF6, ATP1A2, ATP1B1, ATP2A2, ATP2C1, AXL, BCAP31, BCKDHA, BCL10, BDH1, BGN, BOLA3, BSCL2, CARD19, CAT, CAV1, CAVIN1, CCNI, CD200, CD36, CD47, CD81, CDKL5, CFH, CHCHD7, CHPT1, CKMT2, CLDN5, COA4, COL8A1, COQ8A, CORO6, COX4I1, COX5B, COX6A1, COX6A2, COX6B1, COX6C, COX7A1, COX7A2, COX7A2L, COX7B, COX7C, COX8A, COXFA4, CPNE3, CRTAP, CSK, CSNK2A2, CSPG4, CYC1, CYGB, DDAH2, DDT, DGAT2, DHRS3, DHRS4, DHRS7, DNAJA4, DOHH, DPM3, DPYSL3, DUSP18, DUSP22, ECH1, ECHDC1, ECHS1, ECI1, ECM2, EDNRB, EFNB1, EFNB2, EGLN3, ELMO1, ELOVL6, ENDOG, ENPP3, EPHA4, ERN1, ESRRB, ETFA, ETFB, ETFDH, ETFRF1, ETHE1, F2R, FABP3, FABP5, FADS6, FAM3C, FBLN2, FGF1, FGFRL1, FITM2, FKBP4, FMO1, FMOD, GATC, GBA1, GJA1, GLIPR2, GLRX5, GNA12, GOT1, GOT2, GPC6, GRB14, HACD2, HADH, HADHA, HADHB, HAGH, HIBADH, HSDL2, IDH2, IDH3A, IDNK, IGFBP7, IMPA2, INPP4B, IRAK4, ITGA1, ITGA6, ITGA9, ITPR3, JCAD, JUP, KCNJ8, KCNMA1, KDM5D, KDR, KRIT1, LAMTOR5, LDHB, LETM1, LGMN, LPGAT1, LPL, LRCH1, LRP1, LXN, MAPRE2, MAVS, MCEE, MCUR1, MDH1, MDH2, MFN1, MIEN1, MIGA2, MIMS1, MPC2, MRPL34, MRPL4, MRPL43, MRPS24, MRPS26, MRPS33, MT-CO1, MT-ND1, MT-ND2, MT-ND4, MTX2, MYADM, MYH9, MYL10, MYO1A, NAV1, NBL1, NCEH1, NDUFA10, NDUFA11, NDUFA3, NDUFA8, NDUFB10, NDUFB11, NDUFB2, NDUFB3, NDUFB5, NDUFB7, NDUFB8, NDUFB9, NDUFS8, NDUFV1, NDUFV2, NIPSNAP3B, NNT, NRP1, NTN4, ORMDL2, OSBPL1A, OSBPL8, P2RX4, PADI2, PAM, PANK1, PARP11, PDLIM1, PECAM1, PHLDB1, PIGN, PLA2G12A, PLAA, PLAGL2, PLBD1, PLEKHA3, PLIN2, PLIN5, PMM2, PNKP, PNPLA2, POSTN, PPARA, PPARGC1B, PPBP, PPIP5K2, PPT1, PRDX5, PRELP, PRKCQ, PRKG1, PTCD3, PTGS1, QPRT, RANBP1, RETSAT, RGS2, RHOU, RIC8A, RPE, RSPO3, SACS, SASH1, SCO1, SDC4, SDHB, SDHC, SELENBP1, SERPINF1, SH3BGRL2, SH3GLB1, SH3KBP1, SLC16A1, SLC16A2, SLC25A11, SLC25A20, SLC25A3, SLC25A34, SLC25A5, SLC39A8, SMAD7, SOCS4, SOD2, SORBS1, SORD, SOX4, SPRED1, SRI, ST6GALNAC3, ST6GALNAC4, STARD10, STARD7, SYNJ1, TBX1, TGFB1, THBS4, THEM4, TIE1, TIMM21, TJP1, TMEM65, TMSB4X, TPST1, TRAK2, TXLNG, TXN2, UQCR11, UQCRB, UQCRC1, UQCRC2, UQCRQ, VARS2, VAV1, VAV3, VEGFB, WDR1, XDH
Column: mmc5.xlsx-4C_Leading_Edge_Positive-Supplemental_Table_4C_FLExDUX4_Ex_vs_WT_Con_-_Leading_Edge_Among_Positively_Enriched_Gene_Sets
Caption: as to identify core enrichment genes, upstream regulators, and regulatory networks (Tables S2, S3, **S4**)  Table S4. FLExDUX4 Ex vs. WT Con Group IPA and GSEA results – Related to Figure 4Results from Ingenuity Pathway Analysis (IPA) and Gene Set Enrichment Analysis (GSEA) of DEG between FLExDUX4 Ex vs. WT Con Groups. Data in Tables S4A–S4H are as described in Tables S2A–S2H. Table 4I. Canonical pathways enriched (FDR p < 0.05) in the FLExDUX4 Con vs. WT Con and FLExDUX4 Ex vs. WT Con comparisons with a z-score. The pattern of change in the activation z-score is also indicated. Partially reversed = z-score change toward zero (by at least |z = 0.3|); Increased = upregulated in FLExDUX4 Con vs. WT Con and z-score increased in FLExDUX4 Ex vs. WT Con; Decreased = downregulated in FLExDUX4 Con vs. WT Con and z-score decreased in FLExDUX4 Ex vs. WT Con; Reversed = Z-score changed from positive in FLExDUX4 Con vs. WT Con comparison to negative in the FLExDUX4 Ex vs. WT Con comparison, or vice versa; No Change = change in z-score did not exceed 0.3 in any direction. Table 4J. List of DEG, including their log2(fold change) and p-value, between FLExDUX4 Con vs. WT Con groups (p < 0.05) that are not differentially expressed between FLExDUX4 Ex vs. WT Con groups

Genes (268): ABCE1, ABHD17A, ACD, ACOT8, ACTB, ACTN3, ACVR1B, ADAMTS1, AGL, AKAP8, AKAP9, ANAPC13, ANAPC2, ANAPC5, AR, ARL6IP4, ATP1A2, ATP1B2, ATP6V0A1, ATP8A1, ATPAF2, AURKA, BACH1, BHLHE41, BIN1, BMI1, BRAP, CALM1, CALM3, CAMK2A, CAPN3, CAT, CCNL1, CDC34, CDK19, CELF2, CHMP6, CLIP1, CLK3, COX4I1, COX6A1, COX6A2, COX6B1, COX6C, COX7A2L, COX7B, COX7C, COX8A, COXFA4, CPEB1, CPEB3, CSNK2A1, CTNNB1, CUL3, CUL9, CYC1, DAZL, DBP, DDX5, DHODH, DNTTIP1, DPM3, DUSP1, DUSP10, DUSP3, DYNC1H1, DYNC1LI1, DYNLL2, EIF2A, EIF3A, EIF4G1, EML1, ETFA, ETFB, ETFDH, ETFRF1, FARSB, FASTKD2, FBXL4, FEM1A, FLCN, FLNA, FMN2, FXN, FZD4, GAA, GADD45A, GAR1, GBE1, GDAP1, GLI3, GNA13, GNAS, GNB2, GPD1, GPD2, GPR157, HIPK2, HIPK3, HNRNPA2B1, HNRNPF, HNRNPH3, HTATSF1, IDH3A, IGF1, IKZF1, IREB2, IRS1, JARID2, JUNB, KIF13A, KLHL41, KLHL8, KMT2D, KMT5A, LARP1, LUC7L2, LUC7L3, MAPK12, MAPKAPK2, MAT2A, MCU, MDC1, MDH2, MLF1, MPND, MSTN, MT-ND1, MT-ND2, MT-ND4, MTFR1L, MZT1, NAA15, NAA60, NCOA6, NDEL1, NDUFA10, NDUFA11, NDUFA3, NDUFA8, NDUFB10, NDUFB11, NDUFB2, NDUFB3, NDUFB5, NDUFB7, NDUFB8, NDUFB9, NDUFS8, NDUFV1, NDUFV2, NEK6, NHP2, NLE1, NNT, NR1D2, NR4A1, NRIP1, ORC5, PAK4, PAPOLA, PARD3, PCF11, PCM1, PER1, PER2, PER3, PEX11G, PGM2, PHKA1, PHKA2, PHKB, PHKG1, PKIA, POGZ, POLR2A, POLR3G, POLR3GL, POLR3H, PPIG, PPM1A, PPP1CC, PPP1R15B, PPP3CA, PRKAB2, PRKAG3, PRKCA, PRMT1, PRMT5, PRPF8, PSMB6, PSMC5, PYGM, QPRT, RAB11FIP3, RBFOX1, RBM28, RDX, RFC1, RIDA, RNF167, RNF8, ROCK2, RORA, RPL9, RPN1, RPP14, RPS2, RPS6KB1, RRAGD, RSL1D1, SATB1, SDCCAG8, SDHB, SDHC, SERTAD1, SETD3, SETD5, SETD7, SMARCA1, SMG7, SOCS7, SORBS1, SREBF1, SRSF5, SRSF6, STK35, SUGP1, SUGT1, SUN2, SURF2, TAB1, TAF10, TAF4, TBP, TEF, TIGAR, TIMP4, TRAP1, TRIM35, TTN, TUBA4A, TUBA8, TUSC2, UBE2E1, UBR3, UGP2, UPF1, UPF3B, UQCR11, UQCRB, UQCRC1, UQCRC2, USP2, USP37, USP47, UTP3, UTP6, VIM, WDR43, WDTC1, YBX1, YWHAE, YWHAG, ZC3H10, ZFHX3, ZFP36L1, ZMAT2
Column: mmc5.xlsx-4D_Leading_Edge_Negative-Supplemental_Table_4D_FLExDUX4_Ex_vs_WT_Con_-_Leading_Edge_Among_Negatively_Enriched_Gene_Sets

Genes (731): A2M, AATF, ABCA1, ABCC8, ACKR3, ACLY, ACO1, ACOX1, ACP1, ACVR1C, ACVRL1, ADAM10, ADIPOQ, ADM2, ADORA2A, ADRA1B, ADRA1D, ADRB1, AGER, AGT, AHR, AK1, AKT1, ALB, ALKBH5, ALOX5, ANGPT2, ANGPTL4, ANLN, ANTXR2, AP2B1, AP2M1, APAF1, APBB1, APC, APLN, APOA1, APOC3, APOE, APP, AR, ARID5B, ARNT, ARSA, ASXL1, ASXL2, ATF2, ATF4, ATF6, ATF7, ATG12, ATG7, ATIC, ATN1, ATP1A2, ATP2A1, ATP2A2, ATP5IF1, ATP7B, ATRX, ATXN3, AVP, AXIN1, BACE1, BACH1, BARX2, BCAP31, BCKDK, BCL11A, BCL3, BCL6, BDNF, BHLHE40, BMAL1, BMP6, BMP7, BMPER, BNIP3L, BRCA1, BRD2, BRD4, BRD8, BRF1, BSCL2, BTRC, C1QL1, C2CD5, CAB39L, CALCA, CALCR, CALR, CAMK2G, CAPN3, CASP1, CAT, CAV1, CBL, CCN1, CCN2, CCN5, CCNC, CCNK, CCR2, CD300LF, CD38, CD40LG, CDH13, CDH5, CDK19, CDK5, CDK9, CDKN1B, CDON, CEBPA, CEBPB, CERS2, CETP, CGA, CHCHD2, CHCHD5, CHRM1, CHUK, CIDEC, CIP2A, CLDN1, CLDN7, CLEC4G, CLOCK, CLPP, CLUH, CMYA5, CNBP, CNGB3, CNTF, COL18A1, COL1A2, COL6A1, COL9A1, COLQ, COX4I1, CPT1B, CR1L, CREB1, CREBBP, CRY1, CRY2, CSNK1E, CSNK2A2, CST5, CTH, CTNNB1, CTSG, CUL3, CX3CL1, CX3CR1, CXXC5, CYB5R4, CYP19A1, CYP2C9, DCN, DDX3X, DDX5, DGAT1, DGCR8, DHCR24, DHTKD1, DLL4, DMD, DNAJC3, DNMT3A, DNMT3B, DRD1, DRD2, DSP, DUSP1, DYNLL1, E2F1, E2F5, EBF1, EBF2, EDN1, EDNRA, EGF, EGFR, EGR1, EGR2, EHD2, EHHADH, EID2, EIF2AK3, EIF2AK4, ELAVL1, ELK4, ELL, ELOC, EMP2, ENG, EOMES, EP300, EPAS1, EPO, ERBB2, ERBB3, ERBB4, ERCC1, ERG, ESR1, ESR2, ESRRA, ESRRG, ETV4, F2R, FAAH, FABP1, FADD, FANCD2, FAS, FASN, FBXW7, FDX2, FDXR, FGF1, FGF19, FGF2, FGF21, FGFR1, FGFR2, FGFR4, FHIT, FLCN, FLT1, FMN2, FMO3, FN1, FNDC5, FOLR1, FOS, FOXA2, FOXC2, FOXM1, FOXO1, FOXO3, FOXO4, FRMD6, FST, FUT8, FZD8, GADD45B, GATA1, GATA4, GATA6, GCH1, GCK, GCLC, GCLM, GDF2, GFI1, GGA1, GGA3, GH1, GJA1, GJA8, GLI1, GLIPR2, GNA12, GNA14, GNA15, GNRH1, GPAT3, GPR17, GPS1, GPX1, GRB10, GRM5, GRN, GSK3B, GTF2F2, GTF2I, GTF2IRD1, H1-2, H2AX, HAND1, HAND2, HBP1, HCFC1, HCRT, HDAC3, HDAC4, HDAC5, HDAC6, HEXIM1, HGF, HIF1A, HIPK2, HK2, HMGA1, HNF4A, HNRNPA2B1, HNRNPAB, HNRNPD, HNRNPH1, HNRNPK, HOMER2, HOXA10, HOXA13, HOXA7, HOXA9, HOXB13, HOXC8, HRAS, HSF1, HSPA4, HSPA5, HSPA9, HTT, ICMT, ID2, ID3, IFNA2, IFNB1, IFNG, IGF1, IGF1R, IGF2, IGF2BP1, IGF2BP2, IGFBP2, IGFBP4, IGSF11, IKBKB, IKBKG, IKZF1, IL10RA, IL1B, IL3, IL4, IL5, INHA, INHBA, INS, INSR, IPMK, IRAK3, IREB2, IRF3, IRF7, IRF8, IRS1, ITCH, ITGA11, ITGA5, ITGA9, ITGB3, ITM2B, JAG1, JUN, JUP, KAT2A, KAT5, KDM3B, KDM4A, KDM5A, KDM5B, KIRREL1, KISS1, KITLG, KL, KLF10, KLF11, KLF15, KLF17, KLF2, KLF3, KLF4, KLF7, KLK6, KMT2D, KNG1, KRAS, KSR1, LAMA2, LAMC1, LDB1, LDHB, LDLR, LEF1, LEP, LEPR, LGALS3, LILRB1, LIMS2, LIPE, LMNA, LMNB1, LMO2, LMX1A, LMX1B, LONP1, LPIN1, LPL, LRP1, LRP6, LRPAP1, LRRC8C, LSP1, MACROH2A1, MAP2K1, MAP4K4, MAPK1, MAPK14, MAPK6, MAPK7, MAPK8, MAPT, MCU, MDM4, MECOM, MED1, MED13, MED30, MEF2A, MEF2C, MEF2D, MEX3A, MIF, MITF, MKI67, MKNK1, MME, MMP14, MMP9, MPO, MRAS, MRTFA, MRTFB, MST1R, MSTN, MTOR, MTTP, MUC1, MXD1, MYB, MYBPC3, MYC, MYCN, MYH1, MYOCD, MYOD1, MYZAP, MZF1, NAB2, NAT8, NCOA3, NCOA6, NCOR1, NDRG1, NEDD8, NEK2, NF1, NFIA, NFIX, NFKBIA, NKX2-1, NKX3-1, NME3, NOS2, NOSTRIN, NOTCH3, NOTCH4, NOX4, NPAS2, NPC1, NPC2, NPHS1, NPSR1, NR1D2, NR2F2, NR3C1, NR3C2, NR4A1, NR4A3, NRAS, NRF1, NRG1, NRIP1, NSD1, NSD2, NTRK1, NUP62, NUPR1, OGA, OGT, OMA1, OPRK1, OSM, OXT, P2RY6, PAK2, PAK4, PALS1, PAX3, PAXIP1, PCK1, PDE6B, PDGFC, PDGFRA, PDLIM1, PDX1, PDYN, PELP1, PER1, PER2, PFKFB4, PGR, PIAS1, PIAS2, PIK3R1, PITX2, PKM, PKNOX2, PLA2R1, PLAGL1, PLAUR, PLCG1, PLG, PLIN1, PLIN5, PLK1, PLN, PMEPA1, PML, PNPLA2, POLR2A, POR, PPARA, PPARD, PPARG, PPARGC1A, PPARGC1B, PPP1R13L, PPP1R14B, PPP3CA, PPP5C, PRKAA1, PRKAA2, PRKAG3, PRKCB, PRKG1, PRKN, PRL, PRMT1, PRMT5, PROX1, PSEN1, PSEN2, PSMB11, PTCD1, PTCH1, PTEN, PTGFR, PTH, PTHLH, PTK2, PTP4A1, PTPRR, PURA, QKI, QRFP, RAB7A, RAE1, RAF1, RAMP3, RARB, RB1, RCAN1, RCE1, RELA, RET, RETNLB, RHEB, RHO, RHOJ, RICTOR, RIPK2, RLIM, RLN2, RNF20, ROR1, RORA, RPS6KA4, RRAD, RTN3, RTN4, RUNX3, RXFP2, RXRA, RXRG, RYR1, RYR2, S100A9, SCAP, SCD, SDCBP, SELENOS, SENP2, SERPINF1, SERTAD2, SETD2, SFRP1, SGPP2, SH3TC2, SIAH1, SIRT1, SIRT3, SKI, SKIL, SLC12A6, SLC27A2, SLC39A14, SLC5A5, SMAD2, SMAD3, SMARCA4, SMARCB1, SMPD3, SMTNL1, SMYD1, SOD1, SOD2, SOST, SOX10, SOX2, SOX4, SOX6, SOX9, SP1, SP2, SP3, SPDEF, SPG7, SPP1, SRC, SREBF1, SREBF2, SRF, SRSF1, SRSF2, STAT4, STAT5A, STAT5B, STAT6, STK11, STUB1, SUB1, SUCNR1, SUMO3, SUPT16H, SYNPO, SYVN1, TAF4, TARBP2, TBX5, TCF7L2, TEAD1, TEAD3, TEAD4, TEK, TERT, TFAM, TFAP2C, TFE3, TFRC, TGFA, TGFB1, TGFB1I1, TGFB3, TGFBR1, TGFBR2, THRA, TIMP3, TLE1, TLE3, TLR2, TLR4, TMBIM6, TNF, TOPBP1, TP53, TRAP1, TRDN, TREM1, TRH, TRPC3, TRPM2, TSC2, TTN, TWIST1, TWIST2, TWNK, UBA3, UBE2M, UCHL1, UCP1, VCAN, VEGFA, VEGFB, VHL, WNT1, WNT10B, WNT16, WNT2B, WNT3, WNT3A, WNT4, WSB1, WT1, WWC1, WWP2, XDH, XPA, YY1, ZBTB16, ZBTB7A, ZBTB7B, ZC3H10, ZDHHC2, ZFP57, ZFYVE9, ZNF106, ZNF148, ZYX
Column: mmc5.xlsx-4F_IPA_Upstream_Regulators-Supplemental_Table_4F_FLExDUX4_Ex_vs_WT_Con_-_IPA_Upsreatm_Regulators

Genes (637): AARS1, ABCA12, ABCB7, ABCC1, ABCC8, ABHD5, ACLY, ACO1, ACOX1, ACSS2, ACVRL1, ADGRG1, ADM2, ADORA2A, AFAP1L2, AHRR, AIP, AKR1C3, AKT2, ALDH3A1, ANGPTL4, ANPEP, ANTXR2, APH1A, APH1B, APOA1, APOA4, ARAF, ARCN1, ARFIP1, ARG2, ARHGAP24, ARSA, ASIC1, ASIP, ASXL1, ASXL2, ATE1, ATF4, ATG12, ATG7, AURKB, AXIN1, AXIN2, BACH1, BAG5, BANK1, BCAP31, BCKDK, BCL2A1, BLVRA, BOK, BOP1, BRD4, C1QL1, C2CD5, CA3, CAB39L, CABIN1, CALR, CAMK2B, CAMK2G, CAMKK2, CAP1, CBLB, CCL14, CCL19, CCN2, CCN4, CCN5, CCNC, CCNE1, CCNG1, CCNK, CD2, CD300LF, CD38, CDC14B, CDC37, CDC42BPA, CDC42BPB, CDK1, CDK11B, CDK4, CDK5R1, CDK7, CDK9, CDR2, CDT1, CEACAM6, CEBPD, CETP, CGA, CHCHD4, CHCHD5, CHEK2, CHGA, CHRNA1, CIDEC, CITED2, CLIC2, CLOCK, CLPP, CLUH, CMIP, CNGA3, COL1A2, COL4A3, COL6A1, CPT1B, CREB3, CREBZF, CRMP1, CRY1, CRY2, CSNK2A2, CTDSP1, CTNNBIP1, CTSG, CUL3, CX3CR1, CXCL10, CXXC5, CYB5R4, CYP19A1, CYP2C19, CYTL1, DAAM1, DAB1, DAB2, DDX5, DGAT1, DGKD, DGKE, DGKQ, DHCR24, DIAPH1, DIAPH3, DKK1, DMD, DNAH8, DNMT3A, DNMT3B, DOK1, DPYSL3, DRD1, DSP, DUSP7, DUSP9, DUT, DVL1, DVL3, ECD, ECE1, ECM1, EDN3, EDNRB, EGR1, EHD2, EHD4, EHMT1, EID2, EIF2A, EIF3F, ELL, EMP2, EPAS1, EPGN, EPHB1, EPHB2, EPS8, ERBB3, ERBB4, ERG, ERVW-1, ESRRA, ESRRG, ETV1, F2RL2, FAAH, FABP1, FANCD2, FASN, FBXL14, FBXO32, FCAR, FDX2, FDXR, FFAR3, FGF1, FGF21, FGF3, FGF7, FHOD1, FLT1, FMN2, FOXO1, FOXO3, FOXO4, FRK, FRMD6, FRZB, FSTL3, FTO, FUS, FUT8, FZD1, FZD8, GBA1, GCG, GCH1, GCK, GCKR, GCLC, GCSAM, GDF2, GFAP, GFPT1, GFRA1, GGA3, GIP, GLIPR1, GLIS2, GNAT1, GNRH1, GPAT3, GPNMB, GPS2, GRB10, GRIN2B, GRIN2C, GRM1, GSK3B, GSTA1, GTF2I, GTF2IRD1, H2AX, HAND2, HCFC1, HCRT, HDAC4, HDAC5, HDAC8, HGF, HIF1A, HIF3A, HILPDA, HIPK1, HK1, HK2, HNRNPA1, HNRNPD, HOXA7, HOXB13, HOXC8, HPGD, HSPA4, HSPA5, HSPB1, HUWE1, HVCN1, IFITM1, IFNB1, IGF1R, IGF2BP2, IGSF11, IKBIP, IL34, ING1, INPP5K, INS, INSR, IPMK, IQUB, IREB2, IRF2BP2, ITGA1, ITGA2, ITM2B, IVNS1ABP, JDP2, JUP, KDM5A, KDM5B, KIF4A, KLF11, KLF15, KLF3, KLF5, KLHL20, KLK6, KMT2D, KNDC1, KNG1, KPNA2, KRAS, KRIT1, KSR1, LAMA2, LAMC1, LDB1, LDHB, LEF1, LEP, LIN28A, LMO2, LMX1A, LPAR1, LPCAT1, LPIN1, LRP5, LRRC8C, LSP1, LYPD6, MAFA, MAP2, MAP4K4, MAPK12, MAPK6, MAPK7, MAPT, MARK3, MCRS1, MCU, MEF2C, MEX3A, MLXIPL, MME, MMP19, MMP9, MPRIP, MSH6, MSI1, MXD1, MYC, MYCBP2, MYCN, MYF6, MYH1, MYLK3, MYOCD, MYOD1, MYZAP, NAB1, NAT8, NCOA2, NCOA4, NCOA6, NCOR1, NCOR2, NDFIP2, NDN, NEDD8, NEDD9, NEK1, NEK2, NEK4, NF1, NFYA, NGF, NKX2-5, NKX3-1, NMUR1, NMUR2, NOC2L, NOCT, NOX3, NPAS2, NPAS4, NPHS1, NPSR1, NR1D1, NR1D2, NR1H3, NR2E1, NR2F2, NR4A1, NR4A3, NRAS, NRF1, NRP2, NSD1, NTF3, NTRK1, NUPR1, OGA, OGG1, OGT, OMP, OPRK1, OTUD7B, OXT, P2RY6, PACS1, PADI4, PAK4, PAK6, PALS1, PANX3, PAPPA, PAX6, PCK2, PDCD10, PDE3A, PDE5A, PDGFB, PDGFC, PDX1, PDYN, PENK, PER1, PER2, PER3, PFKFB4, PGF, PIK3CB, PIK3CD, PINK1, PINX1, PITX2, PJA2, PLA2R1, PLAG1, PLCB3, PLCG1, PLIN5, PLN, PLXNB2, PMEPA1, PML, PNPLA2, POU2F1, PPARA, PPARD, PPARG, PPARGC1A, PPARGC1B, PPM1F, PPP1CA, PPP1R12A, PPP1R14A, PPP1R14B, PPP1R17, PPP1R1A, PPP1R9A, PRDM16, PRKACA, PRKAG1, PRKCZ, PRKG2, PSEN1, PSEN2, PSENEN, PSMB1, PTCD1, PTGDS, PTHLH, PTK2, PTP4A1, PTPN4, PTPRA, PTPRM, PTPRR, PTS, PTTG1, PYHIN1, QRFP, RAB31, RAB5A, RAD21, RAD54L2, RAE1, RALGPS1, RAP1A, RB1, RBM3, RBP1, RCAN2, RELN, RETN, RFX1, RGL2, RGS12, RGS20, RGS4, RGS9, RHEB, RHOA, RICTOR, RING1, RLIM, RLN2, RNASEH2B, RND3, RNF123, RNF168, RNF2, RNF8, RPL11, RPL22, RPL23, RPL23A, RPL5, RPS14, RPS25, RPS29, RPS6KB1, RRAD, RTN3, RTN4, RUNX3, RXFP1, RYK, RYR1, RYR2, S100A10, SAP30, SAT1, SDC3, SDC4, SDCBP, SEMA4D, SENP2, SERTAD2, SETD7, SH2B2, SHBG, SIAH1, SIK3, SIRT3, SKI, SKIL, SLC12A4, SLC12A6, SLC1A1, SLC25A1, SLC27A2, SLC29A1, SLC2A1, SLC37A4, SLC5A5, SLC9A6, SLIRP, SMTNL1, SMYD1, SOST, SOX9, SPAG1, SPG7, SPN, SPOP, SPSB4, SRA1, SRC, SREBF1, SRF, SRP54, SRPK2, SRSF2, SSTR3, STAT4, STK11, STK17A, STK26, STK4, STRADA, STRAP, SUB1, SUCNR1, SUV39H1, SYN1, SYVN1, TACC3, TAF1, TBC1D7, TBX5, TBXA2R, TCF3, TEK, TENM1, TERT, TFAM, TFE3, TFEB, TGFB1I1, TIAL1, TINCR, TIPRL, TMED10, TMOD1, TNRC6A, TOPORS, TP53, TP53RK, TPM3, TRAP1, TRDN, TRIM29, TSC22D1, TWIST1, TWIST2, U2AF2, UBA3, UBA6, UBE2A, UBE4B, UCP1, UGCG, USP49, USP5, USP7, UTS2, VCAN, VEGFA, VIPR2, VPS26A, VPS35, WEE1, WNT10B, WNT16, WNT2, WNT2B, WNT3, WNT3A, WNT7A, WWP2, YAF2, YWHAB, ZBTB7B, ZC3H10, ZFP57, ZFYVE9, ZMIZ1, ZNF106, ZNF148, ZNF346, ZNF668
Column: mmc5.xlsx-4H_IPA_Causal_Networks-Supplemental_Table_4H_FLExDUX4_Ex_vs_Wt_Con_-_IPA_Causal_Networks

Genes (168): ABCD3, ABLIM3, ACAD10, ACADVL, ACSS1, ACTA2, ACTN2, ACTN4, ACTR1B, ADAMTS9, ADAMTSL5, ADD1, AGBL1, AIFM2, AKAP12, AKT1, ALDH2, ALDH9A1, ANAPC16, AP1G1, ARHGAP6, ARHGEF7, ASAP1, ATF5, ATOH8, ATP2A2, ATP6AP2, BARX2, BCKDHA, CALD1, CAPG, CAT, CBR4, CETN3, CHAD, CIART, COL11A1, COL8A1, CORO6, COX10, COX7A2L, CRY2, CYGB, DACH2, DHRS3, DHRS4, DMRT2, ECH1, ECHDC1, ECM2, EMILIN2, EPB41L3, EPHX1, ERG, F2R, FGF1, FKBP4, FMOD, FOXO1, FOXO4, GLRX5, HADHA, HADHB, HIVEP3, HMGXB4, HOMER2, HSD17B11, HSD17B12, HYCC2, IDH2, IMPACT, INPP4B, IRF4, IRF9, IRS2, ITGA4, KCNC4, KERA, KLC2, KRIT1, LDHB, LMNA, LMOD2, LPIN3, LRP1, LTBP4, MAML2, MAOA, MAP1A, MB, MED15, MEOX1, MFGE8, MGP, MLX, MRPL4, MRPS33, MUL1, MYBPC1, MYH1, MYH11, MYH2, MYH9, MYL9, MYLK, MYO1B, MYOM3, MYOZ2, NACC1, NAPEPLD, NDN, NDRG1, NRAP, NRP1, NTN4, OGN, OSR1, P3H2, PADI2, PAF1, PAXIP1, PCOLCE, PDLIM1, PHAX, PITX2, PLBD1, PLIN5, PMM2, PPARA, PPARGC1A, PRG4, PRKG1, PRRX1, PTK2, PXK, RAB29, RARG, ROCK1, RPS9, RSBN1L, S1PR1, SAP130, SCARA3, SCN1B, SEC31A, SMTNL1, SOCS3, SPECC1, SPTBN1, SYMPK, SYNJ1, SYNPO, TCAP, THBS4, TMOD3, TPGS2, TPM2, TPPP3, TRPM4, TRPV4, TWF2, UBP1, UNC13B, UXT, VGLL2, XDH, ZFP28, ZWILCH
Column: mmc3.xlsx-2C_Leading_Edge_Positive-Supplemental_Table_2C_FLExDUX4_Con_vs_WT_Con_-_Leading_Edge_Among_Positively_Enriched_Gene_Sets
Caption: groups, as well as to identify core enrichment genes, upstream regulators, and regulatory networks (**Tables S2**)  Table S2. FLExDUX4 Con vs. WT Con Groups IPA and GSEA results – Related to Figure 3Results from Ingenuity Pathway Analysis (IPA) and Gene Set Enrichment Analysis (GSEA) of DEG between FLExDUX4 Con and WT Con Groups. Table 2A. Positively enriched gene sets (GOMF = gene ontology molecular function, GOCC = gene ontology cell component, GOBP = gene ontology biological process) among DEG, including the number of genes in the study dataset present in the identified gene set, net enrichment score, nominal p-value of enrichment, and FDR p-value of enrichment. Table 2B. Negatively enriched gene sets among DEG. Table 2C. Leading Edge analysis among the positively enriched gene sets. Table 2D. Leading Edge analysis among the negatively enriched gene sets. Table 2E. Canonical pathways from IPA analysis, including the -log(B-H adjusted p-value), percentage of pathway members present in our dataset, and z-score of predicted activity. Table 2F. IPA upstream regulators of the transcriptional differences between groups, including the type of molecule, its predicted activation or inhibition, the B-H adjusted p-value of regulator overlap (based on the number of downstream targets of the identified regulator in the DEG dataset), and the genes regulated in the DEG dataset. Table 2G. IPA regulator effects, identifying how upstream regulators connect to DEG target molecules, and downstream functions or diseases. This includes the list of regulators, number of targets from the DEG dataset interacting with the regulators, the target genes in the regulator network, linked diseases or functions, and the proportion of regulator-disease/function relationships present in the IPA Knowledge Base. Table 2H. IPA Causal Networks, which constitute small hierarchical networks of regulators that control the expression of the dataset targets. This includes identified master regulators, downstream regulator targets, predicted activation of the master regulator, significance of overlap between network genes and genes in the DEG dataset, and a list of the target genes in the DEG dataset

Genes (75): AKT1, ANAPC16, APEX1, ATF5, AURKA, BCCIP, BOP1, CCDC69, CCNI, CCNL1, CCT6A, CD28, CDC34, CDK10, CDK14, CDK19, CETN3, CHMP7, CNEP1R1, DDX11, EED, EGF, FANCC, FASTKD4, FIGNL1, FMN2, FOS, FOXO4, GAR1, JADE1, LMNA, MADD, MCTS1, MDC1, MTRR, MYH9, NAT10, NCAPH, NEK7, NHP2, OPN1MW, PAF1, PAK4, PDGFB, PLD3, PNPT1, POLA2, PRCC, PRKCA, PRKCD, PRMT5, PSMB6, PTPN6, RAD21, RAD9A, RMI2, ROCK1, SETDB2, SPTBN1, TEFM, TFDP1, TFDP2, TFRC, TIGAR, TLK1, TMOD3, TPRKB, TTYH1, TXNL4A, UBA3, UBE2L3, WASHC5, WDR70, XAB2, ZWILCH
Column: mmc3.xlsx-2D_Leading_Edge_Neg-Supplemental_Table_2D_FLExDUX4_Con_vs_WT_Con_-_Leading_Edge_Among_Negatively_Enriched_Gene_Sets

Genes (418): ABCC8, ABCC9, ACO1, ACOT13, ACOT8, ACOX1, ACTA2, ACTB, ADAM12, ADAM21, ADCY3, ADIPOR1, ADORA2A, AK1, AKT1, ALDH2, AMBP, ANGPT2, ANK2, ANKS1A, ANXA1, APOA4, APOE, APP, AR, ARAF, ARHGDIA, ARHGEF17, ARNT, ATF2, ATF6, ATG5, ATIC, ATP5IF1, AURKAIP1, BCL6, BDNF, BNIP3L, BRCA1, BRD2, BRD4, BRMS1, BTK, CASS4, CCN2, CCNK, CCR1, CCR9, CD38, CD44, CD53, CDH11, CEBPA, CEBPB, CHCHD5, CHCHD6, CHUK, CIP2A, CLPP, CLUH, CMYA5, CNBP, COL18A1, COL6A1, COL9A1, COMMD1, CPT1B, CREB1, CREM, CSF2, CTF1, CTSG, CUL2, DICER1, DIO2, DMD, DNMT3A, DSCAM, DTX1, DUSP1, DYSF, E2F1, E2F6, EBF2, EGF, EGR1, EGR2, EGR3, EIF3F, ELK1, ELOB, ELOVL5, ENG, ENHO, EOMES, EP300, EPGN, EPO, ERG, ESR1, ESR2, ESRRA, ESRRG, ETV6, EVL, EXOC5, EXOSC10, F2, F2RL3, FAF2, FAS, FFAR1, FGF14, FGF2, FGF4, FGFR2, FLT1, FMO3, FN1, FNIP1, FOS, FOXC2, FOXF2, FOXO1, FOXO3, FOXO4, FRMD6, FSHB, FSHR, GATA1, GATA4, GDF11, GDF2, GFI1, GFUS, GLRX, GNA12, GNA13, GNA15, GNAS, GNB1, GNG2, GPHA2, GPHB5, GPS1, GRK2, HAS2, HCRT, HDAC4, HIF1A, HNF4A, HNRNPAB, HNRNPR, HRAS, HRG, HSP90B1, HSPB7, HTT, ID2, ID3, IFITM3, IFNA2, IFNB1, IFNG, IGF1, IGF1R, IGFBP4, IKBKE, IKBKG, IL10RA, IL11RA, IL15, IL1A, IL1B, IL2, IL3, IL4, INHA, INS, INSR, IPMK, IREB2, IRS1, ITIH5, JAK1, JAK2, JUN, KCNJ11, KDM1A, KDM5A, KIF4A, KIFAP3, KISS1, KLF1, KLF11, KLF15, KLF2, KLF3, KRAS, LAMTOR1, LDLR, LEF1, LIPE, LMNA, LMO4, LPXN, LRP6, LRPAP1, MALT1, MAP1B, MAP2K4, MAP2K6, MAP4K4, MAP7, MAPK1, MAPK13, MAPK14, MAPK6, MAPT, MASTL, MED1, MED13, MED28, MED30, MEF2C, MEMO1, MEP1B, MEX3A, MFAP2, MIF, MITF, MMP3, MPL, MRTFA, MRTFB, MST1, MSTN, MTOR, MUC13, MXD1, MYC, MYCN, MYH11, MYL11, MYOCD, MYZAP, NCOR2, NEDD9, NFIA, NFKB1, NFKB2, NFKBIA, NKX3-1, NOS2, NOTCH2, NOTCH4, NPVF, NR3C1, NR4A3, NREP, NRG1, NRG2, NRP1, NSD2, NTS, OGA, ONECUT1, OPRK1, OSM, OSTN, OTUD7B, PARPBP, PBX2, PDE3B, PDE6B, PDGFB, PDLIM2, PELP1, PGR, PHLPP1, PHLPP2, PIAS2, PIK3CB, PIK3R1, PIK3R2, PIMREG, PJA1, PKN1, PKNOX1, PLCL2, PLIN1, PLIN5, PLN, PNPLA2, POSTN, PPARA, PPARD, PPARG, PPARGC1A, PPP1CA, PPY, PRDX6, PRKAA1, PRKAA2, PRKCA, PRKCB, PRL, PSEN2, PSMA7, PTEN, PTGES2, PTH, PTK2, PTP4A1, PTPRB, RAB1A, RAB5B, RAC1, RAF1, RARA, RARG, RASA1, RASSF1, RB1, RBPJ, RCAN1, RELA, RETNLB, RHOA, RHOJ, RRP1B, RSL1D1, RUNX2, RXFP1, RXFP2, RYR1, RYR2, S1PR2, SBDS, SCN7A, SERTAD2, SIRT3, SIRT6, SLC1A2, SLC25A33, SLC27A2, SLC30A7, SMAD1, SMARCA4, SMARCD3, SMTNL1, SNX9, SOD1, SOST, SOX9, SP1, SP110, SP2, SPP1, SRC, SRF, SSRP1, STAT3, STAT4, STAT6, STK40, STUB1, SUCNR1, SUPT16H, SYVN1, TAF4B, TAF7L, TAX1BP3, TBP, TBPL1, TCF7L2, TEC, TEF, TFAM, TFF3, TGFB1, TGFBR2, TLR3, TLR9, TMPRSS2, TNF, TNFSF11, TP53, TP63, TP73, TRAF2, TRIB1, TRIM41, TRIM72, TRPV4, TSC2, TUBB1, TWIST1, UCP1, UNC45A, UROS, USF1, USP12, USP49, VASP, VEGFA, VHL, VWF, WWC1, XBP1, XDH, YAP1, ZBTB16, ZBTB20, ZBTB7A, ZBTB7B, ZFP36, ZYX
Column: mmc3.xlsx-2F_IPA_Upstream_Regulators-Supplemental_Table_2F_FLExDUX4_Con_vs_WT_Con_-_IPA_Upsreatm_Regulators

Paper: PMC10770537 (part 2 of 3)
